Gene lists read by software from the paper's tables and supplementary files (Rummagene). Names were converted to human gene symbols, whatever the organism studied; row order is not kept.

Genes (49): PLXND1, MYH9, GPX4, CXCR4, THBS1, LAMA4, ANGPT2, SMAD1, SOX4, DYSF, MAP4K4, LXN, PDGFB, LAMC1, SEMA6B, ADM, MYO1B, FSCN1, RALA, COL4A2, MCAM, MMP14, TCF4, VIM, CCN2, TIPE1, FAM43A, OST4, COL18A1, PGF, LAMB1, NOTCH4, PXDN, ADGRL4, NID1, CD93, LIMS1, GNAI2, GRN, CCDC85B, PLOD1, MARCKS, CALU, GJA1, RGCC, ITGA5, APLN, COL4A1, ROBO4
Column: 42003_2023_5006_MOESM3_ESM.xlsx-Selection_of_tip_cell_markers-Unnamed_2
Caption: group22, which defines a framework for the process of target gene selection/prioritization (Supplementary Fig. **1**)  Supplementary Data 1

Paper: PMC10276815
